Gene lists read by software from the paper's tables and supplementary files (Rummagene). Names were converted to human gene symbols, whatever the organism studied; row order is not kept.

Genes (18): ACOT7 ARHGEF9 CAMTA1 EAF1 HACL1 ITGB1BP1 KCNAB2 LAPTM5 MATN1 METTL6 MRPS25 MYCN PER3 RBSN SDC3 SFN SLC4A1AP SOX11
Column: 13062_2018_218_MOESM5_ESM.xlsx-Sheet1-Patient-specific_drivers_from_145_neuroblastoma_patients
Caption: We also perform the NEA analysis for the whole 14**5**  A list of 18 patient-specific drivers separating the whole 145 patients into two survival groups. (XLSX 9 kb)

Genes (52): ALK APC ARID1A ARID1B ATRX AXIN2 BARD1 BCOR BRAF BRCA2 CCND1 CDK4 CDK6 CDKN1C CDKN2A CDKN2B CHEK2 CTNNB1 DDX1 EGFR ERBB2 FANCA FBXW7 FGFR4 GLI1 HRAS KIT KRAS LIN28A LIN28B LMO1 MDM2 MYCN NAGLU NF1 NRAS NTRK1 ODC1 OS9 PALB2 PDGFRA PHOX2B PIK3CA PINK1 PTCH1 PTEN PTPN11 PTPRD RB1 RBMS3 TIAM1 TP53
Column: 13062_2018_218_MOESM3_ESM.xlsx-Sheet1-The_list_of_52_neuroblastoma_related_genes_from_literature
Caption: as AGS. The list of 52 literature-based genes can be found in Additional file **3**  A list of 52 neuroblastoma related genes from literature. (XLSX 10 kb)

Genes (65): ABCB8 ADCY3 ANK3 ANKRD28 ASXL2 BABAM2 CAMSAP2 CCL5 CDK5 CEBPZ CELSR3 CLCN1 CSRP1 DTX2 EAF1 EMX2 ERBB2 FASTK GADD45A GCN1 GRM7 HACL1 KCNAB2 KCND2 KCNK3 KCNS3 KHK KIAA0232 KIF3C KIFBP MASTL MATN1 METTL6 MRPS25 MYCL MYCN NCOA1 NECAP2 NF1 NRF1 OPN1SW OTOP3 PDE6C PFKFB4 PGAM2 PLA2G1B PLEKHA8 PRKACB PTGER3 RASD1 RBSN RPS6KA5 SARM1 SDC3 SLC35D1 SLC4A1AP SLC8A1 STRN SYT11 TCAP TMEM63C TRIM24 VSNL1 XDH ZNRF2
Column: 13062_2018_218_MOESM4_ESM.xlsx-Sheet1-A_list_of_66_patient-specific_drivers_and_the_corresponding_frequency_in_high-risk_neuroblastoma_patients
Caption: top 200 patient-specific extremely expressed genes and FGS is the patient-specific genes among the 27**4**  A list of 66 patient-specific drivers and the corresponding frequency in high-risk neuroblastoma patients. (XLSX 11 kb)

Paper: PMC6048860
